Paper: PMC12468002
Gene lists read by software from the paper's tables and supplementary files (Rummagene). Names were converted to human gene symbols, whatever the organism studied; row order is not kept.

Column: bioengineering-12-00904.nxml-Table_3-Gene
Genes (11): NGFR FOXD3 TFAP2A RPS18 HPRT1 CDH19 S100B PLP1 SOX10 TBP MPZ
